Gene lists read by software from the paper's tables and supplementary files (Rummagene). Names were converted to human gene symbols, whatever the organism studied; row order is not kept.

Genes (9): COL6A2, CSF2, IL10, IL15, IL18, IL2, IL4, IL6, TNFSF13B
Column: 1746-6148-8-132.nxml--Gene_name
Caption: extracted using Trizol reagent according to the manufacturer's instructions (Invitrogen, USA). A total of 1**3**  Gene name, product size, and forward and reverse primer sequences of GeXP assays of chicken spleenIL-15IL-12βIL-2IL-1βIL-18IL-4IL-6IL-10IL-8IFN-γTNFSF13BTGFβGMCSFCOL6A2aKANb

Paper: PMC3511295
